Paper: PMC9512212
Source: Rummagene, which extracts columns of genes from supplementary tables. Genes are given as human symbols even where the study used another organism, and not in the table's order.

Column: pone.0274184.s005.xlsx-Sheet1-Table_S3_The_differentially_expressed_mRNA_between_A_vs_C_group
Caption: and 58 upregulated mRNAs and 38 downregulated mRNAs were verified in B vs. C (**S3**)  The differentially expressed mRNA between A vs C group.(XLSX)  Click here for additional data file
Genes (114): ABRA, ACOT11, ADRB2, AMPD2, ANKRD1, ARC, AREG, ATF3, BCL2L11, BMAL1, BRD2, BTG2, C11orf52, C2orf15, CCDC146, CEBPB, CIART, CISH, CLIP4, CNKSR3, CPM, CSRNP1, CTSL, DDIT3, DNAH11, DSP, DUSP1, DUSP10, DUSP6, FBLIM1, FDXACB1, FIGN, FOS, FOSL1, GADD45A, GADD45B, GADD45G, GPA33, HBEGF, HDAC5, HES2, ID1, IER5, IFRD1, INHBB, INKA2, IRF7, ITGA5, ITPKC, JADE1, KLF15, KLHL21, KLHL40, LIPG, LRP11, LTBP2, MAFF, MCL1, MCRIP1, MICALL2, MIDN, MKNK2, MMP25, MTX3, MYF6, MYLK4, NEU3, NNT, NOTCH4, NRAP, NSUN2, NTSR2, OPTN, OSGIN1, OTUD1, OXTR, PATJ, PDZRN3, PER1, PNMT, PPARA, PPL, PPP1R10, PPP1R15A, PPP1R3G, PRKG1, RASL11A, RCAN1, RELL1, RETREG1, RFTN1, RGS14, RRAD, RTKN2, SCN4B, SDC4, SLC19A2, SLC20A1, SLC28A1, SLC2A4, SLC2A5, SLC38A2, SLC4A10, SLCO4A1, SRXN1, SUN2, SYNE3, TEX14, THBS2, THOC6, TMEM139, TRIB1, ZBTB10, ZFP36

Column: pone.0274184.s006.xlsx-Sheet1-Table_S4_The_differentially_expressed_mRNA_between_B_vs_C_group
Caption: upregulated mRNAs and 38 downregulated mRNAs were verified in B vs. C (S3 and **S4**)  The differentially expressed mRNA between B vs C group.(XLSX)  Click here for additional data file
Genes (90): ABHD2, ADAMTSL1, AMPD2, ANKRD1, AREG, ARID5B, ATRNL1, BACH1, C11orf52, CD209, CD59, CDKN3, CDO1, CHODL, COL15A1, COL8A2, CPM, CSF1, CSRNP3, EMILIN3, ENHO, EVA1C, FGFR4, FOSL1, GADD45A, GPRC5A, GRID2IP, HAS1, HBEGF, HGFAC, HSPA1L, ICAM1, IGFBP5, IL1R1, IQCK, ITGA5, ITPKC, KCTD4, LIPG, LITAF, LONRF3, LRP11, LRRN3, LRTM1, MAFF, MAP3K14, MAP3K8, MMP16, MMP19, MMP25, MTX3, MYH4, NCALD, NCBP2AS2, NNAT, NPPC, OLFML2B, PAK1, PBX3, PCSK1N, PLAU, PLCXD2, PPP1R9A, PRSS36, RCAN1, RELB, RETREG1, RGS14, RXRG, SEC14L1, SLC11A1, SLC19A2, SLC25A33, SLC28A1, SLCO4A1, SLN, SMIM3, SMIM8, SOD2, SPOCK2, SRXN1, TEP1, TMEM139, TNFRSF1B, TREH, TRIB3, TSHR, TUBB2B, TULP2, WNT9B

Column: pone.0274184.s003.xlsx-Sheet1-Unnamed_1
Caption: gDNA Eraser (Takara, Kyoto, Japan) and stored at −20°C. Primer sequences are listed in **S1 Table**  Primer sequence for qRT-PCR.(XLSX)  Click here for additional data file
Genes (18): ANKRD1, ARID5B, CCDC146, CD209, CISH, CSF1, GPRC5A, IER5, IL1R1, ITGA5, MMP19, NEU3, OTUD1, PNMT, RCAN1, RETREG1, SRXN1, TRIB1
